Paper: PMC9822106 (part 140 of 178)
Source: Rummagene, which extracts columns of genes from supplementary tables. Genes are given as human symbols even where the study used another organism, and not in the table's order.

Column: pcbi.1010761.s009.xlsx-Fib_GEMs-V187
Genes (18): ZFPM1, AGAP6, CCL21, H4C3, KRT6A, SETX, CREB3L2, MGST1, CDA, CSF2, KLF9, TMEM204, TUBB4B, TSPAN13, KBTBD2, MFGE8, CYP27A1, THBS1

Column: pcbi.1010761.s009.xlsx-Fib_GEMs-V188
Genes (17): ZCCHC24, TNFRSF11B, IFITM1, PERP, ZNF101, SELE, SPON2, MGP, CDKN1A, CAVIN1, EMP2, STK38, CD1D, SRPX, H2AZ1, KRT80, RTP4

Column: pcbi.1010761.s009.xlsx-Fib_GEMs-V189
Genes (14): JUP, USP4, GALNT2, RHOB, OTULINL, CRISPLD2, PTHLH, PITPNC1, CCDC91, CFH, MCTP1, HILPDA, FCRLA, MAFF

Column: pcbi.1010761.s009.xlsx-Fib_GEMs-V190
Genes (16): RHOV, PGD, NREP, RPL3, S100A7, ZSCAN18, ERO1A, ABLIM1, S100A13, MZB1, ACSL4, CCN2, CD81, TF, HSP90AA1, CSTB

Column: pcbi.1010761.s009.xlsx-Fib_GEMs-V191
Genes (19): ZNF577, PLAUR, TLNRD1, MSC, KLHL3, CCNG2, MMP14, C12orf75, LAMB2, GAPDH, WDFY3, ORAI2, RALGAPA2, LGALS3BP, NLRP12, MAP3K7CL, CTCF, H2AC6, SOX4

Column: pcbi.1010761.s009.xlsx-Fib_GEMs-V192
Genes (16): CNOT4, GBP1, TUBB2B, ADIRF, CD248, GOLGB1, FOXO3, ERRFI1, BPGM, MCAM, RGL4, SLF2, COL7A1, H4C3, CD300LB, ZAP70

Column: pcbi.1010761.s009.xlsx-Fib_GEMs-V193
Genes (17): SPINT1, CLEC4D, ENG, DPT, GCA, WBP1, RUNX2, CMPK2, BGN, EMB, KIF1B, PDGFRA, ADAMTS2, SMIM43, S100A6, SVIL, TUBB4B

Column: pcbi.1010761.s009.xlsx-Fib_GEMs-V194
Genes (16): ASCL2, IER3, VPS8, GPNMB, RTKN2, B4GALT5, MAFF, KRT17, NAAA, APOM, RHOB, TACSTD2, RALGDS, MAGEH1, S100A13, APOL2

Column: pcbi.1010761.s009.xlsx-Fib_GEMs-V195
Genes (15): KCNE4, CTSB, BHLHE40, SPRY1, CA2, KRT80, PDGFRB, ITGB8, DGAT2, OAF, AP4E1, PHLDA2, LACTB, STEAP2, PMEPA1

Column: pcbi.1010761.s009.xlsx-Fib_GEMs-V196
Genes (18): PDGFRA, COL4A2, RNF130, CXCL8, ETV7, FNIP2, C1R, RPS27, PPP1R14B, PTN, PIEZO2, APOL1, ECM1, TRAK2, RCAN2, CXADR, PAQR6, IGFBP4

Column: pcbi.1010761.s009.xlsx-Fib_GEMs-V197
Genes (18): SYTL2, CYP27A1, ABL2, PLPP1, CST6, MLLT11, FLVCR2, PRCP, TRIB1, VCAM1, LIPA, HES1, MMP1, ASPN, TGM2, CHRNE, SIRPB2, PMEPA1

Column: pcbi.1010761.s009.xlsx-Fib_GEMs-V198
Genes (19): SYNC, BTG1, RAMP1, PMAIP1, DOCK9, TXN, RASA4, IFIT3, ARL14EP, TOP2A, ETS2, CD7, ANKRD28, ATF3, APOE, SPHK1, NLRC4, P2RY11, STXBP6

Column: pcbi.1010761.s009.xlsx-Fib_GEMs-V199
Genes (19): TMPRSS11E, SLC37A3, MDFIC, SH2B2, GJA1, JAM2, SLCO3A1, MYC, PRKCD, KCNJ2, SPRY1, CCNB1, SDC2, COX7A1, PTN, CCN1, GRB10, RBP1, ADAMTS2

Column: pcbi.1010761.s009.xlsx-Fib_GEMs-V200
Genes (19): NRP2, TGFB3, C1S, TRIOBP, ISG15, ITM2C, FRAT1, LAMB3, TMEM191C, COL18A1, JUNB, HES4, UBQLN2, ADGRE2, COXFA4L3, ADGRF1, CCND1, SMAGP, SLITRK4

Column: pcbi.1010761.s009.xlsx-Fib_GEMs-V201
Genes (17): DIO2, LMNA, SMAD5, TNFSF13B, DUSP10, SOX4, LAMB2, LOXL1, TSPAN5, IFI6, MARCKSL1, DPYSL2, IGFBP3, FABP3, BCAM, FCN1, RELT

Column: pcbi.1010761.s009.xlsx-Fib_GEMs-V202
Genes (18): MXRA5, C19orf33, RPS3, CD302, PGM2L1, GAS7, FGF7, JUN, ITIH5, TFPI, ERO1A, IDO1, CD200, EPCAM, INPP4B, KLHL26, F3, COL1A2

Column: pcbi.1010761.s009.xlsx-Fib_GEMs-V203
Genes (16): DDIT4, APMAP, KAT6B, ATF1, IL1B, ZEB2, S100A7, PATJ, DAB2, CSRP2, TLR5, CD14, SKIC3, UGDH, CDH11, PTN

Column: pcbi.1010761.s009.xlsx-Fib_GEMs-V204
Genes (16): LAMC2, PCED1B, TIMP3, FST, ST3GAL1, H6PD, KLF4, ARL8B, IL13RA1, FBP1, TMEM100, GATAD2A, ASAH1, ATP2B1, ATP1B3, POLH

Column: pcbi.1010761.s009.xlsx-Fib_GEMs-V205
Genes (17): ERMAP, ATXN2, TAGLN, NEDD9, ZNF302, TLR8, MMP2, RGCC, HSPB1, MT1F, LAMP5, H2AZ1, H4C3, COL11A1, BTBD9, THBS1, DUSP23

Column: pcbi.1010761.s009.xlsx-Fib_GEMs-V206
Genes (18): HSPB1, TIMP1, CTSL, GDF15, NTRK2, RCAN1, RGCC, LETMD1, CDK12, SLC16A4, ADAM12, PDGFRL, BICC1, SGIP1, NEU1, IRF7, TUBB4B, SHC1

Column: pcbi.1010761.s009.xlsx-Fib_GEMs-V207
Genes (17): EFNA5, GPNMB, PPP1R35, PXN, WDR26, MAGEH1, ACSM3, SERPINB7, FOS, HYCC1, ADAMTS10, TUBB4B, CCDC50, MEI1, UGCG, ELF3, MFAP4

Column: pcbi.1010761.s009.xlsx-Fib_GEMs-V208
Genes (17): DUSP1, FOSB, CCL11, PHF7, GAPDH, STEAP2, HSPG2, TSHZ2, FAP, ARHGAP29, ZFHX3, FNDC3B, PGPEP1, GPC3, ASB1, ARHGAP17, SUGCT

Column: pcbi.1010761.s009.xlsx-Fib_GEMs-V209
Genes (16): MME, RIPK3, NECTIN2, USP38, PRSS8, NUMA1, ID1, COL12A1, SH3TC1, SENP6, DPF2, CBLB, PTGIR, SPARC, MMP1, ZNF451

Column: pcbi.1010761.s009.xlsx-Fib_GEMs-V210
Genes (17): CWC25, BPGM, LGALS3BP, SPTBN1, SUGCT, MASP1, UAP1, FHL1, NT5C3A, CD81, CDH23, CCND2, ABHD5, NHERF2, STAT5A, VCAM1, ENTPD1

Column: pcbi.1010761.s009.xlsx-Fib_GEMs-V211
Genes (18): TP53I11, ZNF2, FTH1, LOXL1, KRT6B, HOXB2, CD83, FBLN5, JUN, CSAD, RPS3A, SERPINB2, GSTM3, GJA1, TRIB1, GASK1B, SEZ6, TAF1A

Column: pcbi.1010761.s009.xlsx-Fib_GEMs-V212
Genes (18): TNFAIP6, ADAMTS6, EFR3A, EMP2, ST3GAL5, CD9, ESM1, ABCB4, SIK3, HES1, MAP3K8, ITPRIP, CLDN4, AOPEP, ACTA2, ZNF675, GADD45G, PHLDA2

Column: pcbi.1010761.s009.xlsx-Fib_GEMs-V213
Genes (18): CWF19L2, INSIG1, COL4A2, AOPEP, HES4, MFAP5, SOX4, ABHD18, ST6GAL1, RAB31, HSP90AA1, FLCN, SCAF8, RGS4, GAS1, GNG11, A2M, THSD1

Column: pcbi.1010761.s009.xlsx-Fib_GEMs-V214
Genes (18): SYNPO2, SEMA3A, ACAA2, CSTB, ITGA5, GUCY1A1, FN1, P4HA1, GAPT, MRGPRF, COMP, ZNF688, TMEM167B, CAV2, SGMS2, FST, AZI2, SLC22A15

Column: pcbi.1010761.s009.xlsx-Fib_GEMs-V215
Genes (19): IL1R1, MYL2, PDLIM4, PGAP1, KRABD2, CCL21, CSF1, BNIP3, PCOLCE, ALG13, CXXC5, PPP1R15B, LY96, IL24, SYMPK, HBEGF, CCND1, PDLIM5, XPC

Column: pcbi.1010761.s009.xlsx-Fib_GEMs-V216
Genes (18): SMARCC2, UPP1, PRF1, PTTG1, GNAQ, SBSN, RCAN2, MYADM, RAB13, CEMIP, GADD45B, DPT, PLAUR, RPL7, N4BP1, RARRES2, RXRA, ZFYVE26

Column: pcbi.1010761.s009.xlsx-Fib_GEMs-V217
Genes (17): RRAD, NCOR2, AOPEP, PLOD2, NATD1, LYPD3, CLN3, TCIM, MMP1, LDB2, NIPAL3, CCN1, SERPINE1, SST, IFI6, F2R, GPRC5A

Column: pcbi.1010761.s009.xlsx-Fib_GEMs-V218
Genes (16): KRT78, SCPEP1, ZNF44, CR1, TMEM176A, CLEC11A, TMOD2, PCNA, COL14A1, ECHDC2, CX3CR1, PKN2, NISCH, COLEC12, RASSF4, NUPR1

Column: pcbi.1010761.s009.xlsx-Fib_GEMs-V219
Genes (17): FBXL5, ITGA1, TNF, PIP5K1B, ZNF703, CEP57, HSPA2, PERP, B4GALT1, FILIP1, SMAGP, TNFAIP3, COA6, PPP1R9B, ID4, NUP153, CALML3

Column: pcbi.1010761.s009.xlsx-Fib_GEMs-V220
Genes (15): GEM, OLFML2B, RCN3, CTSD, CHMP6, ZNF549, BHLHE40, SYK, SYNPO2, RGS3, S100P, MFSD11, SPRR2F, WWC3, SCPEP1

Column: pcbi.1010761.s009.xlsx-Fib_GEMs-V221
Genes (19): BTN3A3, LIPT1, SLC2A3, FAM162B, FSTL1, PXDN, RAB13, EAF1, ZCCHC10, TXN, ITFG1, MED13, IGFBP4, ZNF248, NUPR1, SLC18A2, SZT2, MYLK, TAPBPL

Column: pcbi.1010761.s009.xlsx-Fib_GEMs-V222
Genes (18): SLA, MPRIP, SDC2, ECE1, C1GALT1, ARRDC2, GLT1D1, CCND2, AP1M1, RAB31, LDB2, ZBTB43, PNPLA2, MLH3, UHRF2, CD74, RCN3, COL10A1

Column: pcbi.1010761.s009.xlsx-Fib_GEMs-V223
Genes (18): ITGA6, PLPP3, VMO1, BTN3A3, SOD3, SIGLEC14, ZC3H12A, TSPAN7, COL5A1, AXL, LRRC32, MEF2A, NEIL1, FAM184A, CBX7, U2AF1L4, BNIP3L, LOXL2

Column: pcbi.1010761.s009.xlsx-Fib_GEMs-V224
Genes (18): TMEM154, PDLIM1, C11orf96, FOXO3, CSAD, PGF, FGFR1, IRF8, NR4A1, GARRE1, MAFB, CTSS, CLDN3, LYNX1, DENND5A, GSTP1, GREM1, HTRA1

Column: pcbi.1010761.s009.xlsx-Fib_GEMs-V225
Genes (18): ZNF83, LAMA4, TUBGCP5, ASAP1, GJA4, COL1A1, NFAT5, RGS16, RNASE6, ZNF467, CHD7, RAB29, ENO3, CADM1, WNT2, SEC24A, TMEM45A, P4HA1

Column: pcbi.1010761.s009.xlsx-Fib_GEMs-V226
Genes (16): ICAM1, SARM1, WFDC2, SLC25A37, RPS29, HSP90AA1, RNASE7, ALDH2, RUNX1T1, H1-0, LRP1, LAMA4, SORBS2, PTGER2, CFL2, VPS41

Column: pcbi.1010761.s009.xlsx-Fib_GEMs-V227
Genes (19): NUDT16, DES, ETV7, EGLN1, TIMP2, TAGLN, SBNO2, AKR1C3, MKI67, GAS7, RASGEF1B, MRPL38, PLA2G7, GNS, CD248, ZBED4, COL8A1, HSPA1A, CDKN2D

Column: pcbi.1010761.s009.xlsx-Fib_GEMs-V228
Genes (17): KDM7A, NBL1, HSPA1A, IL36RN, ADA2, PDLIM5, CAMK1D, WDR82, SMOC2, ARIH2, DIABLO, IL6ST, ATP6V0A1, NPRL3, GSTA1, RAB20, BHLHE40

Column: pcbi.1010761.s009.xlsx-Fib_GEMs-V229
Genes (18): MX1, ANKRD35, PTGES, SYNE1, KIAA0040, CUX1, IL32, HACD1, TUBB6, KLHL15, HES4, DYRK2, ALDH2, OLFML3, KICS2, ACOT7, ADGRG1, PDGFRB

Column: pcbi.1010761.s009.xlsx-Fib_GEMs-V230
Genes (14): NAMPT, TNFAIP3, NID1, LMCD1, SH3BGRL2, LBH, TMEM176A, EMILIN2, TFPI, ASPN, CYTL1, SLC25A37, HIVEP2, SLF2

Column: pcbi.1010761.s009.xlsx-Fib_GEMs-V231
Genes (16): FNIP2, LEF1, CSTB, BMPR2, PLPP3, IGFBP5, CEMIP, LYZ, SAMD4B, BLVRB, RHOQ, SPARCL1, COL10A1, TOM1, PLAC8, TNFAIP6

Column: pcbi.1010761.s009.xlsx-Fib_GEMs-V232
Genes (19): POU3F1, SLC7A5, CLEC11A, CD9, IL11, SPNS2, SULT1A1, RASGRP1, LIPA, TMEM170A, LGALS3, KHDC4, TGFBI, PPP1R12B, ATP1B3, PPM1L, ACAA2, CHST15, ZSWIM4

Column: pcbi.1010761.s009.xlsx-Fib_GEMs-V233
Genes (17): NCOA7, EDN2, CTTN, ANPEP, AMIGO2, PTMA, RGPD5, MRGPRF, SPAG9, MMP3, ECHDC2, HIGD1B, PTPN12, CYP1B1, CCND1, EXTL3, ING1

Column: pcbi.1010761.s009.xlsx-Fib_GEMs-V234
Genes (17): TCIM, SLC25A53, EXOC6, ZC3H12A, MXRA5, SUGCT, AURKB, KLC1, PPFIBP1, GREM1, MT1E, DAAM1, ADM, CUX1, ELK3, RIGI, MTUS1

Column: pcbi.1010761.s009.xlsx-Fib_GEMs-V235
Genes (16): NOTCH2, LTF, FGFBP3, VCAM1, S100A16, NRIP1, GOLPH3, ID3, RCN3, ENO3, PPP6R1, SPRR3, HIGD1B, PRKAA1, GTF2IRD2, SPON2

Column: pcbi.1010761.s009.xlsx-Fib_GEMs-V236
Genes (16): JARID2, PDZK1IP1, RETREG3, TRIM33, LILRB4, BCL6, AP1M1, POLR1F, TUBA1C, ADAMTS2, LIMA1, LMO7, LYVE1, NAMPT, C1orf54, XAB2

Column: pcbi.1010761.s009.xlsx-Fib_GEMs-V237
Genes (18): GNG11, COL5A3, EPB41L3, LYST, NLK, CD69, PLXND1, TXN, ASPM, SAMD9, ARHGAP1, SAMD10, ATF3, FILIP1, RAB13, MAPRE2, TSPAN5, CREM

Column: pcbi.1010761.s009.xlsx-Fib_GEMs-V238
Genes (18): STARD4, CMIP, MFAP4, SYS1, FBLN1, CYB5R1, PPP1R3F, TMEM209, MAST3, PCSK5, COL8A1, GOLPH3, HSPA1B, TLE4, TUBA1B, PDE7B, SPRY1, GLUL

Column: pcbi.1010761.s009.xlsx-Fib_GEMs-V239
Genes (19): IL1RN, ISLR, NLRC3, RIN2, MAP3K11, FTL, NEK9, BTN3A1, HERC6, F5, DST, CXCL2, LYPLAL1, KLHL3, COX7A1, FAS, HPS1, IRAK2, RPL7

Column: pcbi.1010761.s009.xlsx-Fib_GEMs-V240
Genes (17): MMP3, NFAM1, HDAC9, MYLIP, PPIF, BTG1, NFATC1, C12orf75, ATXN1, HSPB8, PDLIM1, TUBA1C, PMEPA1, POLK, GRK5, TLE1, BAZ2B

Column: pcbi.1010761.s009.xlsx-Fib_GEMs-V241
Genes (17): LY96, NOTCH2, TXNIP, CXCL12, PMP22, TGM1, CCDC32, DKK3, LETM2, RFX2, TIMP3, LRRC17, PLAU, CACNA2D3, DRAM1, ERMP1, JAG1

Column: pcbi.1010761.s009.xlsx-Fib_GEMs-V242
Genes (14): RHEX, EPS8L1, MYADM, BEX4, ST3GAL2, KIF21B, EML3, PLPP1, LILRA6, MAST3, NBL1, AURKB, KLRF1, HYCC1

Column: pcbi.1010761.s009.xlsx-Fib_GEMs-V243
Genes (19): CCNG2, FGFR1, CDH6, SLC1A7, PIKFYVE, ZNF141, TMEM60, JAM2, THBS1, COXFA4L3, GEM, ST6GALNAC6, HIF1AN, NBL1, STX3, MAP9, KLF8, ALDH1A3, IGFBP4

Column: pcbi.1010761.s009.xlsx-Fib_GEMs-V244
Genes (17): NACC2, H4C3, NR4A1, FILIP1L, MED13L, RLF, IL24, KLF4, RRAD, RAB9A, CXCL1, ARID1A, TRPM2, LRRC15, CKLF, MMRN2, CUL4A

Column: pcbi.1010761.s009.xlsx-Fib_GEMs-V245
Genes (19): HILPDA, KANSL3, PLPP5, RUNX1, TMOD1, ZNF703, SRGN, ZC3H12A, CCN1, RHCG, SEMA3C, SNAI2, FCGR2A, MAGEH1, LAMB1, COG3, RGS5, SMAD3, ABHD13

Column: pcbi.1010761.s009.xlsx-Fib_GEMs-V246
Genes (18): L3MBTL4, S100A12, CD9, KRT6A, KIAA0930, CHD8, RARRES2, ASNSD1, ICOSLG, EMP2, ISG20, CLEC11A, NAMPT, SPRR2A, KLK5, TRMT10B, RPL23A, HILPDA

Column: pcbi.1010761.s009.xlsx-Fib_GEMs-V247
Genes (19): SOCS3, EMILIN2, CDKN2C, SULF1, PMP22, ZNF292, PI3, BATF, MYC, TSGA10, ATF1, SAT1, H3C10, CSF2RA, RNF111, STC1, ARIH1, TMEM33, CAMK2G

Column: pcbi.1010761.s009.xlsx-Fib_GEMs-V248
Genes (18): FBLN1, CTTN, LGALS7, TNRC18, SYNGAP1, KLHL21, SIRAL2, TGFBR1, USE1, APOLD1, DNAJB1, KBTBD8, MT1F, DDX60, CRIP2, CCN5, SMPDL3A, STC2

Column: pcbi.1010761.s009.xlsx-Fib_GEMs-V249
Genes (18): NR1D2, RDH10, CHN1, TMT1A, OLFML2A, GBP1, SBNO1, PHF6, RPGR, SPAG9, ARHGAP29, RGS9, DEGS2, GPR68, XBP1, DEPP1, NNMT, ECM2

Column: pcbi.1010761.s009.xlsx-Fib_GEMs-V250
Genes (14): ARMC2, PDLIM3, COL9A3, COA6, GPC3, FRMD4A, SEC23A, AQP1, OLFML3, CRTC3, LMCD1, CMTM2, IRAK1, CTTN

Column: pcbi.1010761.s009.xlsx-Fib_GEMs-V251
Genes (18): SMG6, SWAP70, PHC2, CXCL13, PITX1, CPEB2, TCF7L2, WNT2, ISG20, CREBBP, SWSAP1, METTL18, CAV2, ABHD14A, MAPK11, GPX3, PLIN2, RUNX1

Column: pcbi.1010761.s009.xlsx-Fib_GEMs-V252
Genes (18): LRIF1, AKAP11, SPOP, SERPINF1, EFNA1, ASNSD1, STMN1, TSPAN32, PNPT1, MYADM, TUBB2B, EED, ABL2, STAT2, PIK3AP1, PADI2, NUPR1, TMED5

Column: pcbi.1010761.s009.xlsx-Fib_GEMs-V253
Genes (17): TRIM33, CNOT4, CWF19L2, RUNX1, MROH8, PRRX1, CDH11, STX1A, OAS1, ID2, NIN, TSPAN4, C3orf38, ACTB, PIK3C2A, PDGFA, ABTB3

Column: pcbi.1010761.s009.xlsx-Fib_GEMs-V254
Genes (16): SCAMP1, SLPI, STC2, BNIP3L, AP1G1, AHR, SEC24D, COL12A1, IST1, TRIM13, CCL19, TAMALIN, GABARAPL1, C12orf75, ZNF652, ICA1

Column: pcbi.1010761.s009.xlsx-Fib_GEMs-V255
Genes (17): ABI3, CD81, TBC1D24, NNMT, MAGT1, TMEM255B, SYTL3, BCDIN3D, NMB, TRIM4, PAPPA, EFEMP1, LAMB1, H2AZ1, ADAM15, IRAK4, FAM13C

Column: pcbi.1010761.s009.xlsx-Fib_GEMs-V256
Genes (18): CXCL2, ZNF155, FABP5, ADAMTS1, RPL3, GTPBP1, GPANK1, CFH, JUNB, SBF2, FOXP4, FRY, PLCG2, CCDC3, CARS2, IL11RA, LACTB, PPTC7

Column: pcbi.1010761.s009.xlsx-Fib_GEMs-V257
Genes (17): MED14, RFWD3, THRA, DYNC2I1, PPIF, IRF2BPL, FBXO32, TMEM176B, APOC1, NFKBIA, CBLL1, SAMD4A, LMCD1, TIAM1, KLK6, MGST1, DAB2

Column: pcbi.1010761.s009.xlsx-Fib_GEMs-V258
Genes (15): ASCC3, MGLL, INSIG1, RPL3, TIGD7, MT1H, HINFP, NBL1, PATL1, STEAP2, UBXN2A, ETS2, IVNS1ABP, FAIM2, FABP3

Column: pcbi.1010761.s009.xlsx-Fib_GEMs-V259
Genes (16): MBOAT7, SNX22, VPS39, ABCB7, HERC1, BASP1, MYL9, CCDC191, UGCG, PHLDA2, HAS1, KLF10, PPIF, RUNX1T1, PXN, TRIM11

Column: pcbi.1010761.s009.xlsx-Fib_GEMs-V260
Genes (17): AP1S2, ALDH1A1, BICC1, MITF, ANPEP, ZNF77, PRKAR2A, DNAJB4, ARHGEF7, EXOC1, ZNF525, SNAI1, AXL, NRAS, CTSZ, SULT1B1, CITED2

Column: pcbi.1010761.s009.xlsx-Fib_GEMs-V261
Genes (19): CDC42EP3, SPRR3, PLK2, NECTIN4, FAM110D, POU2F1, CCNA2, PLAT, FOXO3, TMF1, C16orf54, CREBZF, TNFRSF21, HES1, GNB4, GBP3, TM7SF2, ENTPD1, TRIB3

Column: pcbi.1010761.s009.xlsx-Fib_GEMs-V262
Genes (19): PLPP1, PCSK5, PDPN, ASCL2, ZNF707, RAPGEF3, MXRA8, CXCL6, HTRA1, PHKB, IL11, DUSP4, KBTBD11, WARS1, CLDN11, PDLIM1, MPRIP, LRIF1, LAMC1

Column: pcbi.1010761.s009.xlsx-Fib_GEMs-V263
Genes (15): F2R, ACTN1, TMEM120A, FADS3, PARP10, RND1, PRXL2A, HACD1, ZKSCAN8, FILIP1L, H1-0, PILRB, MT1X, TMEM106B, PTGS2

Column: pcbi.1010761.s009.xlsx-Fib_GEMs-V264
Genes (17): PKIG, TUG1, TLR2, CNTNAP3B, LIG4, CD40, GAS1, STK38L, MAGEH1, CAPN3, BOD1L1, IRF7, HPS4, EMP1, RND3, GZMB, SGIP1

Column: pcbi.1010761.s009.xlsx-Fib_GEMs-V265
Genes (17): FRYL, SERPINB8, IGFBP7, LYPLAL1, TINAGL1, FBN1, GADD45A, GREM1, USP47, SOX4, COL5A3, CRYZL1, FKBP11, ATG2A, ITGAE, MAML3, PPFIBP1

Column: pcbi.1010761.s009.xlsx-Fib_GEMs-V266
Genes (19): DCP2, NATD1, LIMA1, ALG6, KDM3A, AARSD1, ZNF281, CDK1, AKR1C2, BICC1, GUCY1A1, SAA2, RC3H2, FAM13C, TIMP3, COX7A1, AIF1, COL10A1, PLK2

Column: pcbi.1010761.s009.xlsx-Fib_GEMs-V267
Genes (17): RRAS2, TMEM158, ALOX5, S100A2, IL1R1, LTBP4, THUMPD1, BRD10, TCN2, MAP2K6, ZNF276, GNA13, ABCD4, C6orf132, IFRD1, SERPINE2, RUNX1

Column: pcbi.1010761.s009.xlsx-Fib_GEMs-V268
Genes (19): L3MBTL4, LTB4R, CALD1, OAF, SSX2IP, TMPRSS2, ABCG1, KRT14, NREP, FUT8, MBOAT7, TSPOAP1, MAP1A, CHST2, LDLR, TPRN, DPYSL2, MGST2, LAMP5

Column: pcbi.1010761.s009.xlsx-Fib_GEMs-V269
Genes (17): GPNMB, TMEM192, FGF4, FRMD4B, TMPRSS11B, LIN7A, ZNF677, CXCL1, ZBTB10, MRPL1, TAOK2, WASHC4, RPS3A, APBA2, PKIG, MAP7D3, THSD1

Column: pcbi.1010761.s009.xlsx-Fib_GEMs-V270
Genes (17): ZG16B, FBF1, RASSF3, PCOLCE, ARMCX3, BNIP3L, LENG1, BNC2, FBXO33, LGALS3, CCDC3, SOD3, DUSP10, ANKH, RCAN1, ANKRA2, ATG9A

Column: pcbi.1010761.s009.xlsx-Fib_GEMs-V271
Genes (15): ARMCX3, BDKRB2, KDM7A, RIPK2, CDH6, SLC4A7, CTBP1, BHLHE40, MME, CDH11, TRPM7, MFHAS1, NUP107, MED17, CP

Column: pcbi.1010761.s009.xlsx-Fib_GEMs-V272
Genes (16): ETNK1, CGRRF1, ARL4A, ICAM1, CDKN2D, CFL2, CRYAB, SPRR2G, HSPA1A, C3, EDNRB, PTPN12, HYAL2, SESTD1, APOC1, HSPH1

Column: pcbi.1010761.s009.xlsx-Fib_GEMs-V273
Genes (17): ZNF234, NR1D2, RAI14, DEFB1, EPHA2, RBM12B, NFAT5, CYGB, ARMCX3, GNB4, DHRS1, GPM6B, AP4E1, SPATA6, NDRG1, GADD45B, APMAP

Column: pcbi.1010761.s009.xlsx-Fib_GEMs-V274
Genes (18): RHOBTB3, SMARCA2, AZI2, PCOLCE, FOSL2, KLF2, ACKR4, INPP4A, MMP11, USP33, CCND1, MXRA8, GAPDH, SLC16A13, SUN1, PCNA, PTCH2, ZNF7

Column: pcbi.1010761.s009.xlsx-Fib_GEMs-V275
Genes (17): SNAI2, SNX14, ZNF816, PTPRE, STN1, MAP3K7CL, RBM47, SBNO2, INAFM1, HSPA1A, WNT5A, ADA, XBP1, H6PD, GTF2H2, ELP2, IL1R1

Column: pcbi.1010761.s009.xlsx-Fib_GEMs-V276
Genes (19): MX1, ZNF544, CORO1C, KLF9, SMC1A, MFAP4, RCHY1, SPRR1B, CYGB, HNMT, PERP, SRGAP2C, SNRK, TRMT10B, CKM, ABHD2, ETFDH, RASD1, MFSD8

Column: pcbi.1010761.s009.xlsx-Fib_GEMs-V277
Genes (18): C11orf96, PTGES, MMD, CRIM1, NFX1, MYADM, CTSB, CST1, PRRT2, GALK2, TMCC3, RRAGD, SEC23A, URI1, SCO2, GHRL, DAB2, PPIC

Column: pcbi.1010761.s009.xlsx-Fib_GEMs-V278
Genes (17): MAFB, NMB, ZBED5, TRIP12, SIRPA, CX3CR1, ATF3, PDGFRB, GPR68, ZNF155, YBEY, ACKR3, FAP, NSMAF, SUN1, ZNF800, RAB27A

Column: pcbi.1010761.s009.xlsx-Fib_GEMs-V279
Genes (19): UFL1, PDPN, UBR3, PRRT2, CLK4, COL8A1, APOBEC3C, ZNF180, GPBAR1, SMURF2, RRAD, MLLT6, COL4A1, BAG3, MDK, B3GNT5, HCAR3, MATN2, ACTN1

Column: pcbi.1010761.s009.xlsx-Fib_GEMs-V280
Genes (17): BASP1, CD9, ZNF440, TRAF5, GMFB, GJA1, DICER1, RAD1, TMEM204, CCDC80, FSCN1, MXI1, TMEM91, PLAGL1, CRCT1, PRKD3, ZNF721

Column: pcbi.1010761.s009.xlsx-Fib_GEMs-V281
Genes (17): CMC1, MRGPRF, APP, FXYD6, FBLN1, TMT1A, PROSER3, SLCO3A1, LHFPL6, TUBA1C, KLF5, MX1, SRD5A3, FAP, SETD2, PLAT, MARCKSL1

Column: pcbi.1010761.s009.xlsx-Fib_GEMs-V282
Genes (19): LAMB1, ST6GALNAC6, GIMAP6, SPTY2D1, HSPA1A, KLF9, VMO1, NR3C1, RECQL, CD40, HAS2, GNG7, FBXL5, MYO6, TMEM170A, CDC42EP3, IL13RA2, TCF20, UBE2G2

Column: pcbi.1010761.s009.xlsx-Fib_GEMs-V283
Genes (19): SPRY1, DNASE1, ZNF787, GDPD5, GPX1, AGO3, ANXA1, ADAMTS10, AARSD1, RPL3, MAP1LC3A, IP6K1, SMOC2, DKK3, TP53I11, PHF7, TAF13, IRF9, GSTM3

Column: pcbi.1010761.s009.xlsx-Fib_GEMs-V284
Genes (16): TDO2, AFAP1L2, ARPIN, P4HA2, RAF1, GALNT2, RNF141, MAP1LC3A, AGO3, CPQ, SP3, SPATA20, SETX, RORA, SOCS2, LAMB2

Column: pcbi.1010761.s009.xlsx-Fib_GEMs-V285
Genes (18): HEPHL1, SH2D3C, RSKR, GBP1, BDKRB2, ZDHHC21, PKIG, IVNS1ABP, HDAC10, LGMN, TNFSF13B, QPCT, OTUD5, GABARAPL1, F3, IL6ST, LYRM9, WFDC1

Column: pcbi.1010761.s009.xlsx-Fib_GEMs-V286
Genes (17): EDEM3, NOL4L, FAM110A, SCG5, BTBD7, DUSP23, HSPA1A, PBXIP1, TPM2, TCIM, HES1, ABCA1, RHOBTB3, APCDD1, TRIB1, DHX30, ZNF516

Column: pcbi.1010761.s009.xlsx-Fib_GEMs-V287
Genes (19): COXFA4L2, SMAD3, TULP4, TMEM158, ZFP30, GPRC5A, SERPINI1, LAMC1, LRRC7, SLC25A24, MID1IP1, FHL3, WASHC1, NR4A1, IFRD1, MPEG1, NEFL, SUSD6, ORC4

Column: pcbi.1010761.s009.xlsx-Fib_GEMs-V288
Genes (17): CTSL, CMTM8, SULF1, CCDC50, IL7R, SNCG, TRIM13, SLC23A2, OAF, UBE2S, DRAM1, MLXIP, RIC3, APOL3, DNAAF2, ITM2C, RBM14

Column: pcbi.1010761.s009.xlsx-Fib_GEMs-V289
Genes (18): ARHGEF2, WDR73, IFI44, MMP14, PFKFB3, SCAI, MSRB1, PDGFD, BTG2, CNOT8, TUBB4B, PLEKHO2, ALDH1A3, LOXL2, TBC1D9, SERPINB13, KCNG1, PDLIM3

Column: pcbi.1010761.s009.xlsx-Fib_GEMs-V290
Genes (18): RHCG, RHOQ, PF4, TNFAIP3, COL5A3, CXXC5, BLOC1S6, SNED1, LRRC28, AP1S2, KLF11, DNAJB1, AGO2, CXCL3, SCAF4, ZBTB35, MEOX1, NFIB

Column: pcbi.1010761.s009.xlsx-Fib_GEMs-V291
Genes (18): ATP1B3, NABP1, ZNF91, JAG2, PRRC2B, UPK1B, SKI, CRABP1, FKBP4, ELF4, ITGA4, PXDN, TRIB2, CSRP2, PLIN2, PUM2, RANGRF, POSTN

Column: pcbi.1010761.s009.xlsx-Fib_GEMs-V292
Genes (15): SNAPC1, VEGFA, SELP, SPTBN1, SEMA3B, ITGA5, LENG1, IL36G, NPLOC4, TOM1, G0S2, COL4A2, SETD5, IRAG1, TM4SF1

Column: pcbi.1010761.s009.xlsx-Fib_GEMs-V293
Genes (19): MGLL, PPP1R12B, ITM2C, DENND2C, DST, NRGN, APOA1, TAPBPL, NEDD1, EGLN3, AOPEP, CFAP20, NPTN, HGS, ANKRD22, BAZ2B, CYB5D2, ZNF638, NNMT

Column: pcbi.1010761.s009.xlsx-Fib_GEMs-V294
Genes (16): CKS2, NEK5, SLC38A7, CTSL, KLF7, UGCG, FMOD, HERC4, KIAA0930, PRKAA1, TUBB6, RASD1, BLVRB, ALDH3A1, BNC2, U2AF1

Column: pcbi.1010761.s009.xlsx-Fib_GEMs-V295
Genes (18): HECTD4, PLXNC1, OPRL1, APCDD1, CCND2, PRXL2A, SLC5A3, GSTM3, B4GALT5, TTBK2, EMP2, RHOQ, PCYT1A, DEPP1, YPEL2, IFRD1, CCPG1, SCEL

Column: pcbi.1010761.s009.xlsx-Fib_GEMs-V296
Genes (19): PLXDC1, ID1, WARS1, BROX, MAP4K5, ARRDC3, ADNP2, ADH7, KLF10, TOB2, PFN2, NABP1, LYPD3, KRT18, N4BP3, UPP1, UTY, RUNX1T1, SNAPC1

Column: pcbi.1010761.s009.xlsx-Fib_GEMs-V297
Genes (19): SLC6A14, RFTN1, MFGE8, NF1, CCL28, NKD2, CRKL, AHCYL2, ARSA, ZBTB2, PRKRIP1, TTYH3, TRPV2, IFI6, MXRA8, DUSP22, MRPL10, ALDOC, HDAC10

Column: pcbi.1010761.s009.xlsx-Fib_GEMs-V298
Genes (19): AMPD2, KMT5B, FGF7, MMP11, ANGPTL2, RDH11, CD24, IDO1, RHOBTB3, HEG1, N4BP1, INSR, CKS2, CNFN, AKAP12, MRPS31, CYRIA, WAPL, MRNIP

Column: pcbi.1010761.s009.xlsx-Fib_GEMs-V299
Genes (17): VCL, MIA3, CREB5, CKLF, TMCO6, CGRRF1, LOXL1, CLN8, OSTM1, RAB27A, GPCPD1, ISLR, CDKN1A, ZSCAN18, NECTIN2, PYROXD2, KRIT1

Column: pcbi.1010761.s009.xlsx-Fib_GEMs-V300
Genes (18): PER1, HIPK3, PLOD2, SERPINE2, FNDC3B, ERN1, ZNF431, PIEZO1, FXYD1, CCL4L2, USP20, PLAC9, WDR76, NEU1, VAMP4, TCEAL9, ZCCHC10, FAM219B

Column: pcbi.1010761.s009.xlsx-Fib_GEMs-V301
Genes (19): ANGPTL4, PDK4, RGP1, TSPAN4, WNT5A, SIRPB1, CD9, RFLNB, COX7A1, UCHL1, SNX30, PHAF1, XRN1, MARCKSL1, IGFBP5, SELENON, TPRG1, ZBTB44, STN1

Column: pcbi.1010761.s009.xlsx-Fib_GEMs-V302
Genes (18): SAA2, ANKRD28, ZFYVE16, GSTP1, HMOX1, TCN2, GEMIN7, AKR1C2, P4HA2, ITM2A, WDR6, CTSD, SCGB3A1, PLPP3, SPRY1, CABIN1, IL6, SHC1

Column: pcbi.1010761.s009.xlsx-Fib_GEMs-V303
Genes (18): COL7A1, PTGS2, ENO2, PDE4D, NPHP3, ZNF554, H2BC5, ITPRID2, SERINC2, RPS3, ST6GALNAC6, NAB1, ZNF277, MAML1, SLC51A, ZNF891, PI4KB, STAT2

Column: pcbi.1010761.s009.xlsx-Fib_GEMs-V304
Genes (19): GNG11, ENG, ZC3H12A, TUBGCP2, SCAMP4, ADGRL2, HSPB8, KBTBD3, CAPN10, FAM162B, SEMA4F, MDK, INSIG1, FABP4, MGLL, NOTCH2, AREG, RPS3, HIPK2

Column: pcbi.1010761.s009.xlsx-Fib_GEMs-V305
Genes (18): MYC, TNFAIP2, ARHGEF7, ZNF385D, SYNE3, SLC30A7, DOCK5, CCDC174, ITK, SLC20A1, LPCAT2, MIIP, CRIP2, GADD45G, MLYCD, FBXO32, SPRR2E, CNOT9

Column: pcbi.1010761.s009.xlsx-Fib_GEMs-V306
Genes (17): ATP2B1, OAS1, MMP3, PHKB, ZNF540, UCHL1, FXYD3, MMP14, INAFM1, ENDOV, NOSTRIN, LDLR, MICAL3, LIF, SERTAD2, TNFSF12, ARHGAP19

Column: pcbi.1010761.s009.xlsx-Fib_GEMs-V307
Genes (17): MICU2, PTMA, UHRF2, MAP1A, CENPB, ELL2, MCOLN1, ADCY4, ZNF468, GAS6, CBFA2T3, KLF9, FCGR2A, FKBP4, FNDC1, EMP2, MAN2A1

Column: pcbi.1010761.s009.xlsx-Fib_GEMs-V308
Genes (18): IL7R, GK, RDH10, ZNF703, PCID2, CPD, RASA3, MTMR1, ARAP3, HSPA2, FOSB, PLPP3, C3, ELMOD3, AP5Z1, SEC23IP, HTRA3, SEC23A

Column: pcbi.1010761.s009.xlsx-Fib_GEMs-V309
Genes (18): ZBTB38, SCRN2, FDXACB1, RAB5B, NBPF14, SEMA6B, IFITM1, PARP4, IL12RB2, TUBD1, SGF29, GPR137B, APLNR, ZNF595, SLC25A37, TMEM176A, RASD1, MXD1

Column: pcbi.1010761.s009.xlsx-Fib_GEMs-V310
Genes (19): ABL2, PF4, GSTM3, ASNSD1, CD40, NUDT16, AKAP8L, TLE4, FOSL2, CNOT8, CPA5, FYRD1, PPP1R14A, RIGI, KIF20B, AGO2, PUM2, SPON2, EGFL6

Column: pcbi.1010761.s009.xlsx-Fib_GEMs-V311
Genes (19): BATF3, ARHGEF40, MAP4K4, AKR1C2, PRKAR2B, C12orf75, SDC1, RPL3, C3orf38, CYBB, SPRR1B, WDFY2, LY6D, ZNF687, CNOT4, ZNF331, BROX, FHL3, ORC4

Column: pcbi.1010761.s009.xlsx-Fib_GEMs-V312
Genes (19): TBC1D10B, RAPGEF6, HYCC2, SEMA4A, ECM2, APOBEC3A, LOXL2, KCNJ2, IL6ST, IER3, CTSZ, ACTA2, HUWE1, NPC1, MXI1, COL5A1, ATP2B4, RRP12, RHOQ

Column: pcbi.1010761.s009.xlsx-Fib_GEMs-V313
Genes (18): CCN1, PRRT2, H3-5, KLK8, TYMP, GAS6, SH3BGRL2, TMED5, PPP2R5A, HES1, GTF2B, TM7SF2, BST1, LEF1, DUSP14, GALNT1, TFPI, TGFA

Column: pcbi.1010761.s009.xlsx-Fib_GEMs-V314
Genes (16): SYS1, ASAH1, LRRC32, COL5A3, COL8A1, HIPK2, ADGRF5, GNAO1, MRNIP, MMP7, BDKRB2, MITF, RNF19B, SLF2, TRPS1, PLAGL1

Column: pcbi.1010761.s009.xlsx-Fib_GEMs-V315
Genes (17): HAS2, TUT7, ESM1, SERPINE2, SELENOP, TBC1D31, SEMA6B, SYMPK, FAM53C, UFL1, ECM2, IRF2BP2, RGS18, PLEKHH2, ZC3H6, PNPLA8, TOM1

Column: pcbi.1010761.s009.xlsx-Fib_GEMs-V316
Genes (19): LY75, CD72, IGFBP2, TXNRD1, ADAM12, ZNF641, SERPINE1, NCOA7, CSTA, DMKN, PRDX1, MMP7, MAN1C1, TOX2, H6PD, DSE, CTSD, ANGPTL2, MAP3K7CL

Column: pcbi.1010761.s009.xlsx-Fib_GEMs-V317
Genes (19): MARCKS, EFNA1, KRT80, SLC12A6, GPAT4, CWF19L2, SCPEP1, CACNA2D3, ADM5, ATP9B, CAMK1, ABHD5, GATAD1, COX7A1, CXCL12, ZNF783, ZNF211, ZNF148, EGLN1

Column: pcbi.1010761.s009.xlsx-Fib_GEMs-V318
Genes (17): ZNF518A, EPHA2, ZBTB38, THRA, ESF1, LAMA4, ADAM12, MGST2, LIMD1, NCOA7, NEXN, PHC3, OTUD5, HSPA1B, CPQ, UBR4, AGO1

Column: pcbi.1010761.s009.xlsx-Fib_GEMs-V319
Genes (16): PDGFRB, SLC38A10, F2R, CWC25, KAT6B, RFX5, HOXB2, RGCC, FAM13A, TGFBI, MLXIP, TXNRD1, S100A13, KLF10, ANKRD36B, LTA4H

Column: pcbi.1010761.s009.xlsx-Fib_GEMs-V320
Genes (18): RAI14, DKK1, FBXO32, RNASE2, ARMCX4, MEOX1, NR3C1, ATP6V1B2, TP53I11, CD38, MAFB, MSL1, CTBP2, RHOU, UNKL, CHML, ENG, TOPORS

Column: pcbi.1010761.s009.xlsx-Fib_GEMs-V321
Genes (17): SPHK2, DIO2, SYNPO, HMGB2, TAPBPL, LY96, CREM, MMP19, SERPINB3, PPM1D, RORA, UGCG, SCPEP1, OLFML2A, IRF2BP2, HP, NR3C1

Column: pcbi.1010761.s009.xlsx-Fib_GEMs-V322
Genes (19): TRIB1, FNIP2, DNASE1, KDM2A, ATXN2, TXNRD1, FHL1, ABCB10, SMURF2, MEFV, RBM41, UBE2S, ELMO1, GABARAPL1, P4HA2, FBLN5, CCDC91, SAA2, TRPM2

Column: pcbi.1010761.s009.xlsx-Fib_GEMs-V323
Genes (17): CD302, QPCT, GNG7, SLCO3A1, RAB9A, NR1D2, KLF11, BTN2A1, SYS1, TUBB6, ZNF80, MINDY2, NFAT5, XBP1, EPAS1, GSTM3, BAZ2B

Column: pcbi.1010761.s009.xlsx-Fib_GEMs-V324
Genes (14): PRKAR2A, HOOK3, PUS10, IRAG1, KLHDC10, ASB8, ST6GALNAC6, XPO1, ELL2, ITPRIP, USP11, CDK11A, FNDC1, CD302

Column: pcbi.1010761.s009.xlsx-Fib_GEMs-V325
Genes (17): LMBRD2, SGK1, RMND5A, FAM13C, ASCC3, SEMA7A, MYBL2, WDR82, LAMA4, ITGA2, ID4, ZNF331, RIPOR2, GRK5, IFI44L, NECTIN2, TOR1AIP2

Column: pcbi.1010761.s009.xlsx-Fib_GEMs-V326
Genes (16): CLU, IL1R1, TAF3, NEDD9, H3-5, SAMD9L, GRN, LRRC32, SNTB2, BCL3, INAFM2, TUBB2A, ICAM1, IGF2, ACTA2, HTRA1

Column: pcbi.1010761.s009.xlsx-Fib_GEMs-V327
Genes (16): MAP7D3, OAS2, ARHGEF11, GADD45G, F3, CDK13, MMP11, SCPEP1, ZDHHC20, NCOA4, BROX, ZNF26, EXOC2, ZNF793, BTLA, ZFAND2A

Column: pcbi.1010761.s009.xlsx-Fib_GEMs-V328
Genes (18): COL1A1, SFXN5, SUN1, CALHM2, NPTN, CDKN1A, NEK8, ZNF461, CCL20, IL11, GGT5, EXOG, C2orf69, CCDC82, FILIP1, TNFAIP3, CDK19, CBX7

Column: pcbi.1010761.s009.xlsx-Fib_GEMs-V329
Genes (19): AGPAT3, CD52, G0S2, LMNB1, SPTSSB, KIAA0040, FSCN1, SERPINB9, ATG9A, SUPT20H, F2RL3, DMXL2, DMXL1, IFIT3, MMP11, IFI44L, CHML, SLC71A2, IER2

Column: pcbi.1010761.s009.xlsx-Fib_GEMs-V330
Genes (18): SOX4, TRAF1, TSPAN5, C6orf132, DUSP14, NRG1, FHIP1B, VPS13C, SCAI, SBNO1, AKR1C1, SERPINE1, KAT8, PRXL2A, MMP10, IFITM1, IER2, ZNF641

Column: pcbi.1010761.s009.xlsx-Fib_GEMs-V331
Genes (18): CCL19, HK2, DYSF, NIBAN2, MGLL, RBM15, TUBA1C, HNMT, RARA, GOLGA8A, RALGPS2, IQCN, NHSL2, AHI1, ENC1, DPYSL2, SPRR2D, RNF24

Column: pcbi.1010761.s009.xlsx-Fib_GEMs-V332
Genes (19): ABL2, TGM2, MAN2C1, GDPD1, USP19, CPPED1, YOD1, MID1IP1, RPS27, GJA1, STAT6, ANPEP, DSC2, ADAMTS4, GNG11, ANKRD17, TGFB3, GPS2, SNX9

Column: pcbi.1010761.s009.xlsx-Fib_GEMs-V333
Genes (18): TTC12, ZNF324, SVIL, PHLDA2, SESTD1, PAPPA, TGFBI, PASK, SERP2, GPD1L, FBLN1, CASP2, IER2, SLC9A9, NCOA7, DEPP1, PHF3, ZFYVE16

Column: pcbi.1010761.s009.xlsx-Fib_GEMs-V334
Genes (18): NAA40, IL6, AZI2, SH2B2, SETD5, TNFRSF25, SLC35E2B, CPLX1, ITM2C, LMCD1, IGFBP6, CEP290, CITED2, XIAP, PRPF18, LYL1, NR2F2, ACKR4

Column: pcbi.1010761.s009.xlsx-Fib_GEMs-V335
Genes (18): DNAJB4, ARHGEF3, SLC20A1, PSPC1, CYBRD1, SNAP47, PHACTR4, RUNX1, BTG1, SYNE1, PDE4DIP, RTN1, RIPOR2, FGFBP3, FEM1C, LIPA, GPANK1, ARRDC3

Column: pcbi.1010761.s009.xlsx-Fib_GEMs-V336
Genes (18): HES1, MIB1, LHFPL6, GOLM2, NUMA1, ARAP3, MAGEH1, LAMP5, CXCL3, MGRN1, ZDHHC17, HOXB2, KLF4, ATP2B1, PCNX2, CKAP4, SAMD4A, C1orf54

Column: pcbi.1010761.s009.xlsx-Fib_GEMs-V337
Genes (18): APOLD1, STAM, AP2B1, ATP8B4, RYBP, PRSS22, ZNF236, KYNU, SGK1, S100A9, ATP5MGL, DMAC2L, MDM4, WDR37, PRDM1, KLF9, RIPK2, MEF2A

Column: pcbi.1010761.s009.xlsx-Fib_GEMs-V338
Genes (18): TMC5, CTSD, RAF1, ZSWIM1, CCL21, GIGYF1, FUT8, KLF7, RBP1, AKNA, TESC, IFRD1, CXCL6, FBXO21, MYL1, SLC2A1, NUP50, CYBRD1

Column: pcbi.1010761.s009.xlsx-Fib_GEMs-V339
Genes (16): TMTC1, SMURF2, SMOX, UGCG, PMAIP1, SLC2A4RG, TRMT13, LYPLAL1, BACH1, TACC3, DTX3, SCN3B, ABCD4, TNFRSF21, RBM14, AGAP2

Column: pcbi.1010761.s009.xlsx-Fib_GEMs-V340
Genes (17): LAYN, HSPB1, AGO2, DDX3Y, KRT1, FKBP11, ITFG1, CMPK2, LAIR1, ING5, COL7A1, UFL1, ASF1A, RAB31, RFX1, CFL2, NREP

Column: pcbi.1010761.s009.xlsx-Fib_GEMs-V341
Genes (14): SLC16A7, CCN2, MICU2, ITFG2, ERO1A, FEZ1, MTMR3, EMP2, MTERF1, IRF7, GOLGA8B, SLC4A7, CCDC82, FNDC3B

Column: pcbi.1010761.s009.xlsx-Fib_GEMs-V342
Genes (18): PLOD2, MSI2, NOTCH1, PHC2, UQCC5, IL13RA1, SNAPC1, ZDHHC17, CIPC, RP2, FCRLA, SCG5, PAPPA, ITPR2, HPSE, GLIPR2, AGK, NMB

Column: pcbi.1010761.s009.xlsx-Fib_GEMs-V343
Genes (19): HAUS3, SIN3B, C2CD5, PDGFRB, TAF13, TRIB3, PHC3, ARHGEF7, CTTN, S1PR2, PPM1A, ZNF148, MYADM, JADE1, DEFB1, NT5C3A, STEAP1, NIPAL3, NR4A2

Column: pcbi.1010761.s009.xlsx-Fib_GEMs-V344
Genes (18): CREB1, ISG15, HIF1AN, NOTCH3, PTPN12, PFN2, KLF4, THAP6, ADAMTS4, SLC7A6OS, TACSTD2, HSPA1A, SPINT2, MMP3, ASPN, GPR84, RAMP1, ACVRL1
